Paper: PMC11366728
Gene lists read by software from the paper's tables and supplementary files (Rummagene). Names were converted to human gene symbols, whatever the organism studied; row order is not kept.

Column: 404_2024_7388_MOESM1_ESM.docx-1-Involvement_of_a_Known_gene
Genes (29): AKT3, ARSL, ATP6V1A, AUTS2, CDR2, CREBBP, DLL1, EBF3, HNF1A, HNF1B, IGF2, KCNQ2, KMT2C, MAPK1, MYH11, NF1, NSD1, NSD2, PAFAH1B1, PAX3, PHIP, RAI1, RBFOX1, SOX2, TBX1, TBX6, TUBB3, UBE3A, WAC
